Source: Rummagene, which extracts columns of genes from supplementary tables. Genes are given as human symbols even where the study used another organism, and not in the table's order.

Genes (23): TIMP2, FADS1, IL6, SLC27A2, MMP15, SLC27A3, G0S2, PNPLA2, ACAT2, LEP, ANGPTL4, TSPO, PLIN3, MMP2, TIMP3, MFSD2A, STARD3, TGFB1, PLIN2, FN1, SCARB1, SREBF1, VCAN
Column: v1.xml-Table_3-Gene

Paper: PMC6173293
